Paper: PMC11903687
Source: Rummagene, which extracts columns of genes from supplementary tables. Genes are given as human symbols even where the study used another organism, and not in the table's order.

Column: 41467_2025_57617_MOESM13_ESM.xlsx-Fig_1f-Unnamed_2
Genes (5): CD37, CD81, CD9, CD82, CD63
